Paper: PMC13547287
Gene lists read by software from the paper's tables and supplementary files (Rummagene). Names were converted to human gene symbols, whatever the organism studied; row order is not kept.

Column: Datasheet1.csv--Gene_Symbol
Genes (936): AARS1, ABCA3, ABCB1, ABCB11, ABCB4, ABCB7, ABCC6, ABCC8, ACADVL, ACE, ACE2, ACTA1, ACTA2, ACTB, ACVRL1, ADA, ADAM17, ADAM33, ADCYAP1, ADH1B, ADIPOQ, ADM, ADORA1, ADORA2A, ADORA2B, ADORA3, ADRB1, ADRB2, AFF4, AFP, AGR2, AGT, AHDC1, AHI1, AHR, AICDA, AIRE, AKT1, AKT2, ALB, ALDH2, ALDOA, ALG1, ALK, ALMS1, ALOX12, ALOX5, ALOX5AP, ALPL, ANGPT1, ANGPT2, ANXA1, AOC1, AP3B1, APC, APOB, APOE, APP, AQP5, AR, ARAF, AREG, ARG1, ARG2, ARRB2, ARSA, ASCL1, ASIC3, ASXL1, ATAD1, ATG5, ATM, ATP12A, ATP2A2, ATP4A, ATP6V0A2, ATP7B, ATP8B1, ATRX, AVP, B2M, BBS1, BBS10, BBS12, BBS2, BBS4, BBS5, BBS7, BBS9, BCHE, BCL2, BCL2L1, BCR, BDNF, BGLAP, BIRC5, BLACAT1, BLK, BMP6, BMPR1B, BMPR2, BOLA3, BRAF, BRCA1, BRCA2, BTD, BTK, C11orf65, C3, C3AR1, C5AR1, CA4, CACNA1E, CALCA, CALM2, CALM3, CALML3, CALR, CAMP, CAPN10, CARD11, CARD9, CASP1, CASP2, CASP3, CASP8, CASR, CAT, CAV1, CAV3, CBL, CBS, CCDC40, CCDC88C, CCK, CCL11, CCL13, CCL17, CCL2, CCL22, CCL24, CCL26, CCL3, CCL4, CCL5, CCL7, CCN2, CCND1, CCNO, CCR1, CCR2, CCR3, CCR4, CCR5, CCR6, CCR7, CCR8, CD14, CD160, CD19, CD27, CD274, CD28, CD36, CD38, CD4, CD40, CD40LG, CD69, CD79A, CD80, CD86, CD8A, CDH1, CDHR3, CDK12, CDK4, CDKN1A, CDKN1B, CDKN1C, CDKN2A, CDKN3, CEACAM3, CEACAM6, CEBPB, CENPF, CEP290, CFAP74, CFTR, CHAT, CHD7, CHI3L1, CHIA, CHIT1, CHRM1, CHRM2, CHRM3, CHRNA1, CHRNA3, CHRNE, CHUK, CKB, CKM, CKMT1B, CKMT2, CLC, CLCA4, CLCN2, CLCN4, CLEC7A, CLN6, CMA1, COL26A1, COL3A1, COL4A1, COL4A2, COMT, COX4I2, CP, CPS1, CR2, CREB1, CREBBP, CRHR1, CRLF1, CRP, CSF1, CSF2, CSF3, CTLA4, CTNNB1, CTRC, CTSB, CTSD, CX3CR1, CXCL1, CXCL10, CXCL12, CXCL5, CXCL8, CXCL9, CXCR1, CXCR2, CXCR3, CXCR4, CYBA, CYBB, CYP1A1, CYP1A2, CYP21A2, CYP24A1, CYP2D6, CYP2E1, CYP2R1, CYP3A4, CYP3A5, CYP46A1, CYSLTR1, CYSLTR2, DCTN1, DCTN4, DEFB1, DEFB4A, DES, DHCR7, DHFR, DKC1, DMD, DNAAF19, DNAAF2, DNAAF3, DNAAF4, DNAAF6, DNAH1, DNAH11, DNAH5, DNAH8, DNAI1, DNAJC5, DNASE1, DNMT3A, DPP10, DPP4, DRC1, DRD2, DSP, DUSP1, DUSP19, DVL1, DYNC1H1, E2F4, EDN1, EDN3, EDNRA, EFEMP2, EFHC1, EGF, EGFR, EIF2AK4, EIF2B4, ELANE, ELN, ELOVL4, ENG, ENO2, ENPP1, EP300, EPCAM, EPHA5, EPHX1, EPO, EPRS1, EPX, ERBB2, ERBB3, ERCC1, ERCC2, ERCC3, ERI1, ERVW-1, ETFA, EZR, F2, F2R, F2RL1, F3, F9, FAH, FAS, FASN, FBLN5, FBN1, FBXW7, FCER1A, FCER2, FCGR2A, FCGR3A, FGF10, FGF2, FGFR1, FGFR2, FGFR3, FHL1, FIP1L1, FKBP5, FLCN, FLG, FLII, FLNA, FLT1, FN1, FOS, FOXE3, FOXH1, FOXJ1, FOXP2, FOXP3, FTH1, FURIN, FUT3, FYN, G6PC1, G6PD, GAA, GAL, GAPDH, GAST, GATA2, GATA3, GC, GCDH, GCG, GCLC, GDNF, GGT1, GH1, GHRL, GJA1, GJA5, GJB1, GJB2, GLA, GLI3, GLRA1, GNAS, GNB1, GP1BA, GP1BB, GP6, GPI, GPT, GPT2, GPX3, GRN, GSR, GSTM1, GSTM3, GSTP1, GSTT1, GUCY2C, GUSB, GYPA, GZMB, HAVCR1, HAVCR2, HAX1, HBB, HCRT, HDAC1, HDAC2, HDAC9, HDC, HFE, HHIP, HIF1A, HLA-B, HLA-DQA1, HLA-DQB1, HLA-DRB1, HLA-G, HMGB1, HMOX1, HNMT, HP, HRAS, HRH1, HRH2, HRH3, HSD11B2, HSD17B4, HSP90AA1, HSP90AB1, HSPA4, HSPA5, HSPA9, HSPD1, HSPG2, HTR2A, HYDIN, IBA57, ICAM1, ICOS, IDH1, IDH2, IDO1, IDS, IFIH1, IFNA1, IFNA2, IFNB1, IFNG, IFNGR1, IFNGR2, IFNL1, IFT172, IFT27, IGF1, IGF1R, IGF2, IGF2BP2, IGFBP3, IKBKB, IL10, IL11, IL12B, IL12RB1, IL12RB2, IL13, IL13RA1, IL13RA2, IL15, IL16, IL17A, IL17F, IL17RA, IL17RB, IL18, IL18R1, IL19, IL1A, IL1B, IL1R1, IL1RN, IL2, IL22, IL23A, IL2RA, IL2RB, IL3, IL31, IL33, IL33R, IL4, IL4R, IL5, IL5RA, IL6, IL6R, IL7, IL7R, IL9, IL9R, IMPDH2, INPP5E, INS, INVS, IQCB1, IRAK1, IRAK3, IREB2, IRF1, IRF3, ISCA2, ITGA2, ITGA3, ITGA4, ITGAL, ITGAM, ITGAX, ITGB1, ITGB2, ITGB3, ITK, JAG1, JAK1, JUN, KCNJ1, KCNJ11, KCNJ13, KCNK3, KCNN4, KCNQ1, KIT, KITLG, KLK11, KNG1, KRAS, KRT18, LACTB, LAMA2, LBP, LCK, LCN2, LEP, LIG4, LMNA, LMNB2, LOX, LPL, LPO, LRBA, LRRC56, LTA, LTA4H, LTB4R, LTB4R2, LTBP4, LTC4S, LTF, LYN, MAGI2, MAN1B1, MANBA, MAP1B, MAP2K1, MAPK1, MAPK14, MAPK3, MBL2, MBOAT7, MCIDAS, MECP2, MEN1, MGST3, MIF, MKS1, MLH1, MME, MMP1, MMP12, MMP2, MMP3, MMP8, MMP9, MPO, MS4A2, MT-CO1, MT-ND1, MTHFR, MTM1, MTOR, MUC1, MUC2, MUC5AC, MUC5B, MUC7, MUSK, MYC, MYCN, MYD88, MYH11, MYH9, MYLK, NAT2, NEU1, NF1, NF2, NFE2L2, NFIB, NFKB1, NFKBIA, NGF, NGFR, NKX2-1, NLGN1, NLRP12, NLRP3, NME1, NME5, NME8, NOD1, NOD2, NODAL, NOS1, NOS2, NOS3, NOTCH1, NOTCH2, NOTCH3, NPHP1, NPPA, NPPB, NPSR1, NPY, NQO1, NR1H4, NR3C1, NR3C2, NRAS, NRG1, NTF3, NTRK1, NTRK2, NTRK3, NTS, ODAD1, ODAD3, ODAD4, OFD1, OGG1, OPRM1, OSM, OTC, OXT, PABPC1, PAH, PARN, PARP1, PCNA, PDE3B, PDE4A, PDE4B, PDE4D, PDGFB, PDGFRA, PDGFRB, PDHA1, PDP1, PEX5, PGK1, PGM3, PHGDH, PHOX2B, PIK3C2A, PIK3CA, PIK3CB, PIK3CD, PIK3CG, PIK3R1, PLA2G2A, PLA2G4A, PLA2G6, PLA2G7, PLAG1, PLAT, PLAU, PLAUR, PLCB4, PLCG2, PLG, POLR1C, POMC, PON1, POSTN, PPARG, PPBP, PPP2R1A, PRF1, PRG2, PRKAA2, PRKAR1B, PRKCA, PRKDC, PRKN, PRL, PRSS1, PRSS2, PRTN3, PSMA3, PTAFR, PTCH1, PTEN, PTGDR, PTGDR2, PTGDS, PTGER2, PTGER4, PTGS1, PTGS2, PTPN11, PTPRC, PXDN, PYY, QARS1, RAC1, RAF1, RAG1, RARB, RB1, RBP3, RBP4, RCBTB1, RECQL4, REN, RET, RETN, RHOA, RIGI, RNASE3, ROS1, RPGR, RPGRIP1, RPL36A-HNRNPH2, RPL5, RSPH1, RSPH3, RSPH9, RTEL1, RYR1, S100A12, S100A8, SARS2, SCAPER, SCGB1A1, SCN4A, SCNN1A, SCNN1B, SCNN1G, SCP2, SCT, SDCCAG8, SDHA, SDHD, SEC24C, SELE, SELL, SELP, SELPLG, SERPINA1, SERPINA3, SERPINA6, SERPINB1, SERPINB4, SERPINC1, SERPINE1, SERPING1, SERPINI1, SETD2, SETDB2, SFTPA1, SFTPA2, SFTPB, SFTPC, SFTPD, SHH, SIGLEC8, SIRT1, SLC11A1, SLC12A2, SLC16A1, SLC18A2, SLC26A9, SLC37A4, SLC4A1, SLC4A4, SLC51B, SLC6A14, SLC6A2, SLC6A4, SLC6A5, SLC7A2, SLC7A7, SLC9A3, SLC9A6, SLCO1B3, SLITRK1, SLPI, SMAD2, SMAD3, SMAD4, SMAD9, SMARCA4, SMO, SMPD1, SOCS1, SOCS3, SOD1, SOD2, SOS1, SOX9, SPAG1, SPG11, SPINK1, SPINK5, SPP1, SRC, SST, STAT1, STAT3, STAT4, STAT5A, STAT5B, STAT6, STK11, STUB1, STX1A, STXBP1, SUFU, SURF1, SYK, SYP, TAC1, TACR1, TACR2, TAMM41, TARDBP, TBX21, TBX4, TBX5, TBXA2R, TBXT, TCF3, TCF4, TCN2, TERT, TF, TGFB1, TGFBR1, TGFBR2, TGIF1, TGM2, THBD, TIMP1, TINCR, TINF2, TK2, TKT, TLR1, TLR2, TLR3, TLR4, TLR5, TLR6, TLR7, TLR9, TMPRSS2, TNF, TNFRSF11B, TNFRSF13B, TNFRSF1A, TNFRSF4, TNFRSF8, TNFSF12, TNFSF13B, TNFSF4, TOR1A, TP53, TP73, TPI1, TPO, TPSAB1, TPT1, TREH, TRIM21, TRIM32, TRPA1, TRPV1, TSC1, TSC2, TSLP, TTBK2, TTC12, TTN, TTR, TUBB3, TUG1, TWIST1, TXN, TYK2, TYMP, U2AF1, UGDH, UNC13D, UPF1, USB1, USP7, VCAM1, VCP, VDR, VEGFA, VHL, VIM, VIP, VPS45, VPS4A, VTN, VWF, WNK3, XBP1, XDH, XPA, XRCC1, YWHAE, ZAP70, ZEB2, ZMYND10
